Gene lists read by software from the paper's tables and supplementary files (Rummagene). Names were converted to human gene symbols, whatever the organism studied; row order is not kept.

Genes (9): IFIH1 TLR10 TLR2 TLR3 TLR4 TLR6 TLR7 TLR8 TLR9
Column: 1471-2334-12-224.nxml--Gene
Caption: in macrophage serum-free medium (Invitrogen, Grand Island, NY, USA) were harvested at 2-h, 6-h, **1**  Primer sequences and probes used in real-time PCR assayEV71β-actinRIG-1MDA5TLR2TLR3TLR4TLR6TLR7TLR8TLR9TLR10

Paper: PMC3519709
